Paper: PMC3563522
Source: Rummagene, which extracts columns of genes from supplementary tables. Genes are given as human symbols even where the study used another organism, and not in the table's order.

Column: 1471-2350-14-12.nxml--Gene_IDs
Caption: Target pathway identification by Panther and KEGG (Table **3**)  Target genes of SIM2/ETS2 and their probable function identified by in silico analysisA4GALTABCB8ABP1ATP1A1ATP1A4C1QL1C4BPAC4BPBCEACAM1CYB561EMCNEXOSC2FVT1FXYD5GATA3GNB2L1GTF3C5H1F0HLA-DOAHPDHRB2KDELR2KLK8KRT16LCKLDLRLPPR4MAGMAGEA3MAGEE1MASP1MLXMOGAT1MRPL37MRPS12NAT5NDUFA2PCSK4PDE6DPRSS8RELARER1S100A8S100A9SCARB1SERPINA1SFRS1SLC25A21SLC7A9SP1TGM2THTHBS1TRFPTRRAP
Genes (52): A4GALT ABCB8 ATP1A1 ATP1A4 C1QL1 C4BPA C4BPB CEACAM1 CYB561 EMCN EXOSC2 FXYD5 GATA3 GTF3C5 H1-0 HLA-DOA HPD KDELR2 KDSR KLK8 KRR1 KRT16 LCK LDLR MAG MAGEA3 MAGEE1 MASP1 MLX MOGAT1 MRPL37 MRPS12 NDUFA2 PCSK4 PDE6D PLPPR4 PRSS8 RACK1 RELA RER1 S100A8 S100A9 SCARB1 SERPINA1 SLC25A21 SLC7A9 SP1 SRSF1 TGM2 TH THBS1 TRRAP
